Paper: PMC11507349
Gene lists read by software from the paper's tables and supplementary files (Rummagene). Names were converted to human gene symbols, whatever the organism studied; row order is not kept.

Column: ijms-25-10893.nxml-Table_3-Unnamed_0
Genes (5): SCP2, OSBP, OSBPL9, OSBPL1A, CAV1

Column: ijms-25-10893.nxml-Table_5-Unnamed_0
Genes (9): DHCR7, LSS, CYP1B1, CYP51A1, AKR1B1, HSD17B10, LBR, HSD17B11, DHRS7

Column: ijms-25-10893.nxml-Table_6-Unnamed_0
Genes (8): AKR1B1, LBR, HSD17B11, DHCR7, DHRS4, EBP, LSS, HSD17B10

Column: ijms-25-10893.nxml-Table_7-Unnamed_0
Genes (9): AKR1B1, OSBPL1A, CAV1, SCP2, LRPAP1, EBP, TSPO, DHRS7, LRP1
